Paper: PMC4077642
Gene lists read by software from the paper's tables and supplementary files (Rummagene). Names were converted to human gene symbols, whatever the organism studied; row order is not kept.

Column: 1471-2156-15-73.nxml--Gene
Caption: There were 114 and 2**3**  Top five SNPs associated with each of the two CD subtypesHTR2CNTSR1GRIK1OPRM1CHRM5HTR3AGABRB1CHRM3SLC32A1
Genes (9): CHRM3, CHRM5, GABRB1, GRIK1, HTR2C, HTR3A, NTSR1, OPRM1, SLC32A1
